Paper: PMC11348512
Source: Rummagene, which extracts columns of genes from supplementary tables. Genes are given as human symbols even where the study used another organism, and not in the table's order.

Column: EMIDDT-24-1377.nxml-Table_1-mRNA
Genes (6): CASP8 EP300 JAK1 JAK2 STAT1 TRAF6
